Source: Rummagene, which extracts columns of genes from supplementary tables. Genes are given as human symbols even where the study used another organism, and not in the table's order.

Genes (33): PRKD1, GNPDA2, MTCH2, NUDT3, MC4R, FTO, CADM2, ZNF608, NEGR1, PCSK1, BDNF, PRL, MTIF3, ETV5, MAF, TNKS, AIF1, NPC1, SH2B1, GPRC5B, LRP1B, PTER, LINGO2, CTNNBL1, SLC39A8, FANCL, SDCCAG8, TNNI3K, SEC16B, PTBP2, MAP2K5, FAIM2, TMEM18
Column: pone.0049919.s006.doc-0-Nearby_Gene
Caption: and the average consensus rate from 255 duplicates was 99.8% (99.2–100) (Table S3, S4, **S5**)  Associations between single SNPs and adolescent obesity and overweight/obesity in the NFBC1986. (DOC)  Click here for additional data file

Paper: PMC3509134
